Paper: PMC7573074
Gene lists read by software from the paper's tables and supplementary files (Rummagene). Names were converted to human gene symbols, whatever the organism studied; row order is not kept.

Column: Table_1.docx-0-Gene
Caption: methyl transferases, including PRMT5, were differentially expressed between the two groups (Figure 5B and **Supplementary Table 1**)  Differential expression of adenosine receptors and methyltransferases in CD57+/− NK cells  Click here for additional data file
Genes (35): ADORA1, ADORA2A, ADORA2B, ADORA3, CARM1, COMT, DNMT1, DOT1L, EHMT1, EHMT2, EZH1, EZH2, GAMT, GNMT, HNMT, KMT2A, KMT5A, NCAM1, NNMT, NSD2, PNMT, PRDM9, PRMT1, PRMT2, PRMT3, PRMT5, PRMT6, PRMT7, PRMT8, PRMT9, SETD2, SETDB1, SMYD2, SUV39H2, TPMT
